Gene lists read by software from the paper's tables and supplementary files (Rummagene). Names were converted to human gene symbols, whatever the organism studied; row order is not kept.

Genes (637): CDC34 NCOR2 LIMS1 PNMA6A ARVCF SPON2 HSPA12B CPM SLC25A36 CCDC12 H2AX GPC1 DDRGK1 DYNLT3 RAB11FIP3 RNF187 FAR1 CDC42EP5 MTPN SFTPA2 DBN1 APOE ZNF219 CC2D1A RAB24 MYDGF RMDN3 TSNARE1 KMO CASD1 CPSF6 SUN2 SDHAF1 H3C7 LYPLA1 DEDD2 EHD2 MBNL2 GMFB ARL6IP4 SESN3 CLK4 CDC37 ENDOG IGFBP2 IL1B SDF4 ARHGDIA EVA1B VPS13C KIFC2 UBXN6 EHF IHH METTL26 RBMX RAB18 ISG15 DUSP23 U2SURP SSC5D MBD3 TRA2A PON2 STUB1 ZNF444 TMEM259 SSNA1 NUDT18 PPDPF PES1 CCS HIC1 SAPCD2 CARD9 TRADD PKN1 TPPP3 DDX17 BEX4 TOR4A TIPRL TPM2 NHERF1 NUDT16L1 D2HGDH DVL1 LAMTOR4 ALKBH7 SURF6 CTU1 MIB2 CRIP2 SF3B1 CNPY3 DNAJC10 PIM3 PBXIP1 MAP7D1 LYSMD3 TFPT PMVK ZNF865 CEP131 CCDC8 GAS2L1 RPL29 AKT1 NAT14 MEX3D ARF4 SGCB CACFD1 MSLN CITED4 CDR2L UBTF ZNF205 ANKRD13B PRXL2B STK11 NAGPA HSPB1 TEKTIP1 CENPX EPOP INAFM1 FBL CMTM6 LUM KRT7 EMID1 GTPBP6 TRIOBP MRPS26 MAP1S NUDT21 PLEKHH3 C6orf47 NR2F6 CD24 IER2 CFAP410 KIAA2013 TMEM123 COL9A2 COL18A1 PFKL EDNRA GADD45GIP1 FBLN2 PHLDB3 ROMO1 NOP53 EXOSC5 VMA21 NINL RABEP2 COL16A1 NPAT TMED10 CLDN3 KIF26A TLNRD1 TSEN54 FOXL2 CAVIN3 STMN3 SCARF2 NT5C BRAT1 SH3GL1 DDIT4 VWA1 NOC4L LMAN1 IRF2BP1 IRF7 PTMS ZNF787 MZT2B MLLT1 COL7A1 DUS1L GNA11 ANKRD10 TMEM106B DMTF1 SCRN2 CRABP2 SEMA3B PPP1R35 LSM4 CDKN2C RBM26 PRPF6 TWIST1 RECQL4 TELO2 DRAP1 PWWP2B SIX5 SFTPA1 EFNB1 ORMDL1 LMF2 CD248 C1QTNF5 NDUFA1 TMEM132A SEPTIN5 FKBP8 LIN7C GSDMD CLTB SACK1H THOP1 TWF1 SLC66A2 HPS6 PAK4 BCL2A1 PAFAH1B2 DOK7 SLC40A1 INTS1 CADM4 TWSG1 ETFB CHTF18 ZNF22 PHLDA3 PLEC NRAS SNRNP70 TMEM129 CCHCR1 PIAS4 OGFR NPDC1 MVD TMED1 SOCS4 PKD1 CEP170B FAM50A P3H3 SAC3D1 SSR3 MYBBP1A NRIP1 PRPF39 EEF1D ATG101 LRRC40 SSBP4 KRABD3 CAPZA1 TRABD SAMD11 SOD3 LMNA ARID5A KMT5C CLK1 EGFL7 LZTS3 GABPA EMC10 LAMA5 ZSWIM9 SRSF10 RRP1 HSPBP1 TMEM200B NDUFB7 MMP3 FBXL19 CHPF HSDL2 NFKBIB CCNI DEGS1 NOTCH3 SHOC2 ATP5F1C KIF7 TPGS1 ZBTB7B TTC14 AHDC1 ITM2B PACSIN3 PPP1R14A HES4 PMS1 AAMP DAPK3 TOMM20 H1-4 MMP1 KIF1C RWDD4 RARRES2 KRI1 RO60 SRSF11 RCN3 C2CD4B PRR12 SLX9 CEP250 TCEA2 BICDL2 ALAS2 CAPN15 HDGFL2 RHOD CPSF1 RHOT2 RAB14 MPND AURKAIP1 GFER LRFN4 ZNF593 HMG20B SLC52A2 PHETA1 MYH14 SPINDOC NOC2L NAPRT RHBDD3 ARHGAP45 CTXN1 CCDC14 PGGHG AGRN SIKE1 BOP1 CCDC61 PTP4A1 PPP1R12C YDJC CCNT2 NCAPH2 CCNH CSRNP1 TNRC18 TMED2 PCSK1N TMEM69 RAMP1 CSE1L TECPR1 GPKOW CGGBP1 SBF1 SPATA2L DPY19L1 SBNO2 TNIP2 RIMOC1 CLEC11A SMARCAD1 PSMA3 QSER1 SLC39A6 PEX6 PGR MXRA8 DPP7 SOX12 HOMER3 TRIM11 PFDN2 RHPN1 HES6 SART1 NUBP2 ARFGAP1 PPP2R2D SNX3 CRELD2 CROCC2 RBM42 EXD3 SPINT2 GLIPR1 RNH1 MIIP SLC4A2 MACROD1 CARD10 NHLRC2 HSPB6 ECI1 HPGD SACK1E SELENOP FOXJ1 PPP1R9B LAMTOR3 LAGE3 CCDC85B CNOT12 THEM6 ZRANB2 LAPTM4A CAMSAP3 CRACR2B ZGPAT RABL6 FBXL15 BORCS6 NPW P3H4 KANK3 CLIC4 RANGAP1 CLIP2 PELP1 PAPOLA IL6ST HSD17B14 TSSC4 CENPB E4F1 BIN1 PHRF1 ATF6B HSPA1B C1orf122 CHMP6 CD164 BCAR1 UBXN1 JOSD2 TMSB10 GIPC1 TMEM167A CCNG1 NAB2 AKAP17A FOXO6 STC1 PPP1R14B DOHH SCAND1 MAZ RING1 NUDC ANTKMT MRPL23 MRPS34 ENGASE PLCB3 C21orf91 SDF2L1 SERINC1 SNX8 ZNF428 TIA1 ATP5F1D PHETA2 SCAF1 SYPL1 LRRC47 MCRIP1 TEDC1 ZNF469 STX10 REEP3 PALM TMUB1 LZTS2 IL1RN ZNF644 AP3S1 TM7SF2 RASSF7 SHARPIN ZFTA TMEM160 GPSM1 IGSF8 CAVIN1 DPY19L4 FDXR ETNK1 ZNF316 C5orf15 ELN PGRMC1 CCNL1 H1-10 MDK MYH9 ARMC5 TYMP ANAPC4 GADD45G CTSO PIGK TMEM126A POLRMT OBSL1 EIF3E KLF16 COL4A2 MANEA MMP10 KRAS LRRC45 ENKD1 DTX1 LRP3 PNRC2 FJX1 NES LONP1 NFKBIL1 TK1 PRPF31 TSEN34 H2BC4 SLC38A10 PRDX5 TRIM56 NELFB ARFRP1 CLTA ZBTB7A ZNF622 HACL2 RAB3IL1 EMILIN1 ASPSCR1 TNFAIP2 PKP3 TP53I13 EXOC3L2 MRPL41 RRBP1 HLA-F MOB1A RAB8B ZBTB12 MEGF8 COL5A3 ISOC2 COL5A1 SCRIB PAXX CXCL8 ZDHHC21 FARSA FSCN1 TRMT61A SLX1A SLC33A2 PCNP ALYREF BOK ARHGEF1 ZNF770 CHAF1A AEBP1 COL1A1 IRAK1 NR1D2 METRN TRH CTBP1 ZNF680 ADISSP LTBP3 AKAP11 PALD1 CYBA ZNF579 LAMC3 ARL5B TMEM250 ZNF467 IKBKG ESRRA RPS6KA4 CROCC EHBP1L1 LIG1 PPP1R16A ATAD3B NIBAN2 NME3 EPS8L1 LMNB2 DGKQ SPTSSA TSR3 TNPO1 SELENOF CAPS TRAM1 CCDC102A SHROOM1 IRF3 TIMM29 ADAM8 WDR90 LTBP4 PIK3C2A CUEDC2 B4GALNT4 RCC1L R3HCC1 SCAMP1 PRKCSH CD2BP2 HMGN4 ADRA2C PABIR1 REV3L C8orf82 MZT2A TRIR TTYH3 ACTA1 HELZ2 RESF1 ARHGEF40 NHERF2 GOLT1B RPL15 TMEM230 ABHD17A
Column: Supplementaryfile1.docx-2-ID

Genes (49): SESN3 KIF1C NAGPA LIMS1 GABPA CCNI CD164 TMED10 SHOC2 ZNF680 VPS13C RPL15 PRR12 U2SURP TMEM106B CPM CLIP2 CLTA GNA11 MEX3D RIMOC1 ETNK1 KIAA2013 IL6ST SRSF11 TMED2 CMTM6 PTP4A1 KMO SRSF10 RAB14 MLLT1 NHLRC2 EDNRA ZDHHC21 PGRMC1 GOLT1B TTC14 LYSMD3 PAFAH1B2 CASD1 TRA2A PAPOLA RBM26 TNPO1 AKAP11 EHF GMFB CPSF6
Column: Supplementaryfile1.docx-5-Node-name

Paper: PMC12426003
